Paper: PMC12050205
Source: Rummagene, which extracts columns of genes from supplementary tables. Genes are given as human symbols even where the study used another organism, and not in the table's order.

Column: v1.xml-Table_2-Unnamed_1
Genes (6): C2 C3 C4A C5 C6 C7
